Gene lists read by software from the paper's tables and supplementary files (Rummagene). Names were converted to human gene symbols, whatever the organism studied; row order is not kept.

Genes (5): FGF14 NOP56 NOTCH2NLC RFC1 XK
Column: ADVS-9999-e77475-s002.pdf-4-Diagnosed; ADVS-13-e77475-s001.pdf-4-Diagnosed

Genes (5): FGF14 NOP56 NOTCH2NLC PRNP RFC1
Column: ADVS-9999-e77475-s002.pdf-6-Gene; ADVS-9999-e77475-s001.xlsx-Table_S2-Unnamed_13; ADVS-9999-e77475-s001.xlsx-Table_S3-Unnamed_1; ADVS-13-e77475-s001.pdf-6-Gene; ADVS-13-e77475-s003.xlsx-Table_S2-Unnamed_13; and 1 more

Genes (21): ATN1 ATXN1 ATXN10 ATXN2 ATXN3 ATXN7 BEAN1 C9orf72 CACNA1A CSTB DAB1 FGF14 FMR1 FXN GLS HTT NOP56 NOTCH2NLC PPP2R2B RFC1 TBP
Column: ADVS-9999-e77475-s002.pdf-7-Gene; ADVS-9999-e77475-s001.xlsx-Table_S4-Table_S4_STR_genotype_program_benchmarking_using_P28_sample_with_22_loci; ADVS-9999-e77475-s001.xlsx-Table_S5-Table_S5_Motif_identification_by_STRiker_and_Straglr_in_patient_sample_P28; ADVS-13-e77475-s001.pdf-7-Gene; ADVS-13-e77475-s003.xlsx-Table_S4-Table_S4_STR_genotype_program_benchmarking_using_P28_sample_with_22_loci; and 1 more

Genes (18): ATN1 ATXN1 ATXN2 ATXN3 ATXN7 ATXN8 BEAN1 CACFD1 DAB1 FGF14 FMR1 FXN GLS HTT MID1 NOP56 RFC1 TBP
Column: ADVS-9999-e77475-s002.pdf-8-Unnamed_0; ADVS-13-e77475-s001.pdf-8-Unnamed_0

Genes (24): ARX ATN1 ATXN1 ATXN10 ATXN2 ATXN3 ATXN7 BEAN1 C9orf72 CACNA1A CSTB DAB1 FGF14 FMR1 FXN GLS HTT NOP56 NOTCH2NLC PPP2R2B PRNP RFC1 TBP ZFHX3
Column: ADVS-9999-e77475-s002.pdf-23-Gene; ADVS-13-e77475-s001.pdf-23-Gene

Genes (24): AFF2 AR CBL CNBP DIP2B DMPK GIPC1 JPH3 LRP12 MARCHF6 NIPA1 PABPN1 PLIN4 PRDM12 RAPGEF2 SOX3 STARD7 TNRC6A VWA1 WDR7 XYLT1 YEATS2 ZIC2 ZNF713
Column: ADVS-9999-e77475-s002.pdf-24-SAMD12; ADVS-13-e77475-s001.pdf-24-SAMD12

Genes (36): AFF2 ARX ATN1 ATXN1 ATXN10 ATXN2 ATXN3 ATXN7 BEAN1 C9orf72 CACNA1A CBL CSTB DAB1 DIP2B FGF14 FMR1 FXN GLS HTT JPH3 MARCHF6 NOP56 NOTCH2NLC PPP2R2B PRNP RAPGEF2 RFC1 SAMD12 SOX3 STARD7 TBP TNRC6A YEATS2 ZFHX3 ZNF713
Column: ADVS-9999-e77475-s002.pdf-42-Gene; ADVS-13-e77475-s001.pdf-42-Gene

Genes (17): CNBP DMPK FOXL2 GIPC1 HOXA13 HOXD13 LRP12 NIPA1 PABPN1 PHOX2B PLIN4 PRDM12 TCF4 VWA1 WDR7 XYLT1 ZIC2
Column: ADVS-9999-e77475-s002.pdf-43-AR; ADVS-13-e77475-s001.pdf-43-AR

Genes (10): ATN1 ATXN1 ATXN2 ATXN3 ATXN7 CACNA1A FMR1 FXN HTT TBP
Column: ADVS-9999-e77475-s002.pdf-44-Gene; ADVS-13-e77475-s001.pdf-44-Gene

Genes (11): ATXN10 BEAN1 C9orf72 CSTB DAB1 FGF14 GLS NOP56 PPP2R2B RFC1 ZFHX3
Column: ADVS-9999-e77475-s002.pdf-45-Unnamed_0; ADVS-13-e77475-s001.pdf-45-Unnamed_0

Genes (10): ARX JPH3 MARCHF6 NOTCH2NLC PRNP RAPGEF2 SAMD12 STARD7 TNRC6A YEATS2
Column: ADVS-9999-e77475-s002.pdf-46-Unnamed_0; ADVS-13-e77475-s001.pdf-46-Unnamed_0

Genes (10): AR CBL DIP2B DMPK NIPA1 PRDM12 SOX3 VWA1 WDR7 ZNF713
Column: ADVS-9999-e77475-s002.pdf-47-AFF2; ADVS-13-e77475-s001.pdf-47-AFF2

Genes (11): CNBP FOXL2 GIPC1 HOXA13 HOXD13 LRP12 PABPN1 PHOX2B PLIN4 XYLT1 ZIC2
Column: ADVS-9999-e77475-s002.pdf-48-Unnamed_0; ADVS-13-e77475-s001.pdf-48-Unnamed_0

Genes (41): AFF2 AR ARX ATN1 ATXN1 ATXN10 ATXN2 ATXN3 ATXN7 BEAN1 C9orf72 CACNA1A CBL CSTB DAB1 DIP2B FGF14 FMR1 FXN GLS HTT JPH3 MARCHF6 NIPA1 NOP56 NOTCH2NLC PPP2R2B PRDM12 PRNP RAPGEF2 RFC1 SAMD12 SOX3 STARD7 TBP TNRC6A VWA1 WDR7 YEATS2 ZFHX3 ZNF713
Column: ADVS-9999-e77475-s002.pdf-50-Target_gene; ADVS-13-e77475-s001.pdf-50-Target_gene

Genes (12): CNBP FOXL2 GIPC1 HOXA13 HOXD13 LRP12 PABPN1 PHOX2B PLIN4 TCF4 XYLT1 ZIC2
Column: ADVS-9999-e77475-s002.pdf-51-DMPK; ADVS-13-e77475-s001.pdf-51-DMPK

Genes (40): AFF2 AR ARX ATN1 ATXN1 ATXN10 ATXN2 ATXN3 ATXN7 BEAN1 C9orf72 CACNA1A CBL CSTB DAB1 DIP2B FGF14 FMR1 FXN GLS HTT JPH3 MARCHF6 NIPA1 NOP56 NOTCH2NLC PPP2R2B PRDM12 PRNP RAPGEF2 RFC1 SAMD12 SOX3 STARD7 TBP TNRC6A WDR7 YEATS2 ZFHX3 ZNF713
Column: ADVS-9999-e77475-s002.pdf-52-Gene; ADVS-13-e77475-s001.pdf-52-Gene

Genes (13): CNBP DMPK FOXL2 GIPC1 HOXA13 HOXD13 LRP12 PABPN1 PHOX2B PLIN4 TCF4 XYLT1 ZIC2
Column: ADVS-9999-e77475-s002.pdf-53-VWA1; ADVS-13-e77475-s001.pdf-53-VWA1

Genes (54): AFF2 AR ARX ATN1 ATXN1 ATXN10 ATXN2 ATXN3 ATXN7 BEAN1 C9orf72 CACNA1A CBL CNBP CSTB DAB1 DIP2B DMPK FGF14 FMR1 FOXL2 FXN GIPC1 GLS HOXA13 HOXD13 HTT JPH3 LRP12 MARCHF6 NIPA1 NOP56 NOTCH2NLC PABPN1 PHOX2B PLIN4 PPP2R2B PRDM12 PRNP RAPGEF2 RFC1 SAMD12 SOX3 STARD7 TBP TCF4 TNRC6A VWA1 WDR7 XYLT1 YEATS2 ZFHX3 ZIC2 ZNF713
Column: ADVS-9999-e77475-s001.xlsx-Table_S10-Table_S10_STR_genotyping_outputs_across_analytical_tools_for_the_NA12878_reference_sample; ADVS-9999-e77475-s001.xlsx-Table_S14-Table_S14_Selected_crRNAs_for_nCATS_determined_through_in_vitro_cleavage; ADVS-9999-e77475-s001.xlsx-Table_S15-Table_S15_PCR_primers_targeting_DNA_fragments_for_in_vitro_cleavage_assays; ADVS-9999-e77475-s001.xlsx-Table_16-Unnamed_3; ADVS-9999-e77475-s001.xlsx-Table_S17-Table_S17_Known_STR_disease_repeat_expansion_information; and 5 more

Paper: PMC13525614
